Gene lists read by software from the paper's tables and supplementary files (Rummagene). Names were converted to human gene symbols, whatever the organism studied; row order is not kept.

Genes (21): ADAMTS13 ALOX5 CD44 EDN1 GPX1 HYAL2 ICAM1 LGALS8 MMP1 MMP2 MMP9 NOS3 PECAM1 PI16 PLA2G7 SOD1 TFRC TIMP1 TNF VCAM1 VEGFA
Column: jcm-11-01711.nxml--Gene
Caption: DNA oligonucleotide sequences are listed in **Table 2**  DNA oligonucleotide sequences used for RT-qPCRADAMTS13GCCATACCGCCTGTAAACCTALOX5CGTCCACAGTCACGTCGTATB2MACCTCCATGATGCTGCTTACACD31TTTCCACGGCATCAGGGACACD44EDN1GPX1HYAL2ICAM1LGALS8MMP1MMP2MMP9NOS3PI16PLA2G7SOD1TFRCTIMP1TNFVCAM1VEGFA

Genes (22): ADAMTS13 ALOX5 B2M CD44 EDN1 GPX1 HYAL2 ICAM1 LGALS8 MMP1 MMP2 MMP9 NOS3 PECAM1 PI16 PLA2G7 SOD1 TFRC TIMP1 TNF VCAM1 VEGFA
Column: jcm-11-01711.nxml--Gene_Name

Paper: PMC8951436
